Paper: PMC7691469
Gene lists read by software from the paper's tables and supplementary files (Rummagene). Names were converted to human gene symbols, whatever the organism studied; row order is not kept.

Column: EVA-13-2610.nxml--Gene
Caption: the size expected with no evidence of nonspecific amplification or smearing (Tables A1 and **A4**)  Amplification success, annealing temperature and observed alleles at 38 candidate microsatellite lociNSBATN1ARIGF‐1TOB1ACTPDRD5GRIN2BHSPB7HTTIBSPNEUR0D1NFE2L1NR1D1PPP1R1BRORCTIMELESSTNRADAMTS1AKAP2APBB1ASCL1CHERPCLOCKDYRK1AHSP90AA1LCORLMECP2MLL2MTNR1BOXTRPAXIP1PER1PGC1BPPPARGC1BRXRBSLC6A4TRPC6ZNF804A
Genes (33): CLOCK, PPP1R1B, TNR, PPARGC1B, HSP90AA1, HTT, HSPB7, ATN1, SLC6A4, OXTR, RXRB, ZNF804A, LCORL, NFE2L1, NR1D1, MTNR1B, DYRK1A, CHERP, PALM2AKAP2, TIMELESS, APBB1, IBSP, RORC, GRIN2B, ASCL1, MECP2, TOB1, TRPC6, ADAMTS1, PAXIP1, PER1, DRD5, AR
